Source: Rummagene, which extracts columns of genes from supplementary tables. Genes are given as human symbols even where the study used another organism, and not in the table's order.

Genes (1890): UTP23, SMC1B, WDR43, ADAM9, DHX37, MIS18BP1, G3BP1, GTF3C4, TMED9, TSPYL5, NOP2, FBXO28, SLC16A1, TRIM56, RBM39, HIP1, TRIM33, GOLIM4, EXOSC7, KIFC1, FAM120A, CNOT12, RMDN3, CHCHD6, SCRIB, DDX24, EIF2S2, ZC3H18, WDR82, S100A10, ETF1, PWP1, DDX17, KDM5A, OGT, FLOT2, PRPF3, RPLP1, ACLY, SNW1, CANT1, LAMC2, EMC8, MIB1, MPDU1, GTF3C1, CREBBP, NUP43, DAZAP1, TNRC18, KPNB1, CKAP2L, ZMYM2, RPS29, HJURP, PLAT, COIL, HNRNPDL, PPP1R12A, BAZ2A, EIF2S1, ARMCX1, CDC5L, DYSF, GPC1, DHX15, CLN6, WDR74, SEC31A, SRC, NUP88, DDX31, CGN, HDAC1, TTF1, TMEM65, UTRN, SRPK1, CAND1, HMOX2, SRP72, LRRC59, HNRNPK, SUZ12, PRRC2C, SYNGR2, NDUFA1, GNG5, TRAM1, CAD, ESYT1, VIM, LRP1, DNAJC10, CIRSR, UQCRQ, POLDIP2, CCT5, RANBP2, EIF3H, SNTB2, ZBED5, STT3A, SUN1, DSC1, RCL1, LMAN2L, CPSF1, GTPBP10, BOD1L1, RTKN2, SF3A2, ADAR, FAM162A, UFL1, NDUFB7, INTS14, FXR2, IMP3, MTFP1, MDGA1, MLEC, SFN, NOL7, ATAD2, CBX3, LMF2, DSG1, SNRPD1, PTPN1, DHX30, GTF3C2, DDRGK1, INF2, H2AC21, RPRD1B, FAR1, WDR1, CROCC, ECE1, LAMB3, RMND1, WFS1, PTGFRN, PNPLA6, ERVW-1, LPCAT1, RSPRY1, FADS2, PTK7, NOB1, GPAA1, DDX28, PKP4, NUP54, SFXN4, PRKAR2A, NDUFB10, PKM, HLTF, PAK1IP1, DHX36, CCT7, CCDC59, CYP3A43, PSD3, MGST3, STX8, FBLL1, PRMT1, RASGRP4, SLC1A4, FABP5, ILF2, HACL2, FAM111B, DDX51, KIF18B, HNRNPH1, ZNF316, FAM111A, ALCAM, RPL38, DAGLB, CHAF1A, C8orf33, BPNT2, CAPZB, SDC1, ALDOA, TMED4, SHROOM3, RIPOR1, ZC3H14, NES, RPS27, EXT1, SP3, EXTL3, S100A7, NUP37, SF3B1, TECR, RPL8, FMNL3, SON, RIOX1, SURF6, SSRP1, KARS1, ZNF768, UQCR10, TSLIG3B, KIF23, NOL9, CEP128, MED1, NSF, TCF20, POR, MIMS1, GOLM1, CERS2, CNN2, GATAD2A, UTP6, C1GALT1, AURKB, CLINT1, CENATAC, RPS20, EWSR1, IPO5, SUGP2, RPL32, POLR1E, KPNA4, U2SURP, NDUFA13, MBOAT2, NCSTN, RPL15, RFC2, TMX2, MOS, SLC12A4, POP1, VARS1, LZTR1, RSPH14, RPL31, ELAVL1, ZBTB38, AP2S1, MAVS, CDK5RAP3, MYO5A, EIF3D, INCENP, UTP18, FAM20B, PHF3, PHF8, RPL14, MRTO4, CSDE1, CKAP2, GHITM, TCF12, QPCTL, LARP4, MOGS, CWC22, RBBP5, ATP1B3, PEX3, SLC25A6, HS2ST1, ATXN2L, PAF1, IFI16, EIF2A, EP300, EIF3B, PPP1CB, U2AF1, FLNA, GTF3A, KIF2A, CHD1, TOP2B, PTDSS2, RBM28, ACTN1, SIPA1, SUPT6H, NOC2L, URB2, IFT122, BYSL, TP53BP1, SDAD1, IMP4, TBL2, PRPF6, MAP4K4, TP53I11, UTP20, LAMP1, NOP53, CYFIP1, RHOF, TMEM33, CGGBP1, GPATCH4, GGCX, RNPS1, PSPC1, RPS12, MAP1A, SLC25A10, TIMM22, KIF2C, NOC4L, CDK9, MELTF, EIF5A, PRNP, PARP1, TMEM41B, NDC80, RSPO4, CYB5R1, PCID2, WDR75, MACROH2A1, EMC2, MAP3K13, EEFSEC, EXOSC5, ZW10, AHCTF1, ATP1B1, CSRP2, FADS1, MPHOSPH10, RUVBL1, NDRG2, SUSD3, EFR3A, CCDC51, OSBPL3, YTHDF1, CENPE, RPL27A, TOP1, RPL3, ZMPSTE24, CKAP5, LARP7, ATP6V0D1, AP2M1, SPATS2, RFC5, CDCA2, PGRMC1, ARPC5, CERS6, YWHAZ, CHD6, DDX47, KLK13, NUSAP1, TAL2, BPTF, SPOUT1, AHNAK2, KIF20B, PEX16, NDUFA12, SAFB, MISP, ANLN, VASP, TEX101, NFXL1, RBM10, RER1, LYZ, EEF1B2, YAP1, TM9SF2, CNOT9, HSD17B10, ANKLE2, THOC1, GNAI1, TMEM205, CTCF, MEN1, CENPF, FUBP3, BZW1, RSL24D1, NUP107, RAB13, CBX4, NUDT21, GNB1, PTX4, MEPCE, CAPRIN1, SRP54, MBD2, YBX1, STAU2, TOMM22, TRIM28, CUL4A, RBBP7, PEX14, CALR, BRD7, ITGB4, RPL10A, PHF6, RPS19BP1, ATP2B1, PPIB, MARCKSL1, GIGYF2, EIF6, ZFR, SLC25A24, PLET1, RPS16, NIFK, GPC6, LBR, HNRNPUL1, NOL11, PRRC2A, RP9, HSP90AB1, NEGR1, M6PR, CADM4, PHF10, CTNNB1, DDX21, TMEM97, GNL3L, PIGG, DRG1, HMGN1, GPRC5A, MYEF2, DHCR7, AURKA, VDAC2, RRAS2, TIMM21, KIN, HSPG2, NUP153, FAU, FARSA, PPP1CA, THAP11, RPL37A, POGZ, SPTLC1, OSBPL8, SRBD1, MICAL2, GLIPR2, ACBD5, IK, RHOB, MAP1B, MTCH1, SMARCA1, MATR3, TMEM63B, NOL6, AFAP1, HDGFL2, RAB5C, FASN, TAP1, TRA2A, BUD31, HSPB1, TOR1AIP2, RAB18, NOL10, TEX10, TOE1, TCOF1, ACO1, DDX39A, KNOP1, RPS11, THRAP3, PROCR, PLK1, RPL26, SLC35E1, SNRPD3, RPUSD3, PLOD3, DNAJA2, STIM1, ALDH18A1, DEK, SFXN3, DHX38, SLC30A1, SPTY2D1, ANAPC1, CCT8, EPRS1, GEMIN4, TPM4, BCAP29, DMAP1, ITGA3, RPL29, ITGB5, PODXL, INTS2, SNRPE, SLC35F6, ZMYM3, GOLGB1, SYMPK, H1-0, DHX29, ERG28, ANP32A, NOA1, HMGB2, ILF3, DDX50, PGRMC2, ERLIN1, IGF2R, CDKAL1, TAPBP, SRSF11, EPN2, LRWD1, RRS1, LSR, EFTUD2, UBA1, YIPF4, ITGA6, CHD3, C1D, ZNF687, EMC1, AZGP1, RNF213, GLMP, CCAR2, U2AF2, EIF4E, N4BP1, SRSF4, CDC20, RFC4, SLC25A22, ZNF185, SF3A3, PREB, CTBP2, EXOSC2, RIF1, PUM3, MIDEAS, NSUN4, POLR2B, CNOT1, CYB5B, TM9SF1, MTDH, RPL22, LAS1L, ABHD12, NCAPD2, DSG2, LMAN1, PPM1D, ELOVL5, FNDC3A, SPATA46, BAIAP2, RPL23A, ASCC3, SEL1L, TASOR, GRWD1, PRDX1, FUS, BEND7, SYNCRIP, NOM1, LSM14B, WDR12, SUB1, SGPP1, PALLD, DNTTIP1, HNRNPL, RAVER1, MFAP1, IQGAP3, H2AX, RAB7A, TBC1D24, PSMD3, MYO6, HNRNPR, CHD4, GALNT2, PLXNB2, YTHDF2, PSAT1, BMS1, KIDINS220, RAP1B, NPM3, SMARCC2, SLC7A5, CACNA2D1, YTHDF3, RAB1A, NFRKB, ADNP, SF1, PRKRA, NAP1L1, ISY1, WDR36, RPL5, RPL22L1, MAP7D1, SNAP23, POLR1B, MTREX, RPA1, ABCF2, LAMTOR1, NEDD8, RRP9, THOC6, ISG20L2, SLC12A7, NUP214, EIF3E, POLR1A, MPHOSPH8, SVIL, BAG2, ARHGEF40, PACSIN3, GNG12, FRG1, CHMP6, DYNC1LI1, COL5A1, ZFP2, GADD45GIP1, HSD17B4, DDX1, MDN1, QSER1, TXNIP, SEC13, DPM1, RPS15, RTCB, SNRNP70, AP2B1, RSBN1L, NFIC, CDCA8, MCM2, DDB2, YIF1A, NMT1, FLNB, RSBN1, ZNF592, SNIP1, HSP90AA1, ARPC1B, SLC30A5, MYH14, ARF4, CAVIN2, SPCS3, NGDN, ATP6AP1, DDX46, RALA, CHTOP, EXT2, TWF1, LAPTM5, HEATR1, API5, MT-CO2, RPS28, CCAR1, ZNF532, INTS5, SSR4, HNRNPH3, DDX27, TIMM29, TCIRG1, POP7, ELOA, GNL2, LLPH, KIAA1217, RPP25L, PSMA7, KDM1A, TIMM9, RRAS, DNAJB6, RPS15A, CHD8, JUP, COLGALT1, PCMT1, CAPN5, POLR2A, DDX23, RBM27, KIF4A, MACROH2A2, CISD1, HSPA8, RELA, CCT3, ZCCHC3, RPL21, ADD1, SCD, ARMCX2, EHMT2, SEMA7A, UBAP2L, RBM8A, ATAD1, WDR3, RAD50, FEN1, SRSF3, OGFOD3, LYAR, HNRNPC, MAOA, MCM6, SEH1L, STRBP, HMG20A, ZNF512, SIPA1L1, GLCE, VEZF1, SKIC3, RAD21, MAGEC1, GNB2, ADD3, TMEM214, ESF1, SNRPD2, BAIAP2L1, MEAK7, ASPH, HNRNPD, MED23, NCAM1, PRPF38A, PPP2R1A, LMNB2, STX4, ZNF22, RNF2, DDX39B, CCDC137, ENDOD1, LMAN2, DERL1, RBM17, ARID1A, CLTB, HERC2, SEC61A1, SRP68, THOC2, RMND5B, ARPC5L, KIF5B, PRR11, RAB32, DDB1, UBQLN4, SCD5, CBX1, PTMA, CHPF, RPN2, SUN2, EP400, RPS27A, SLC39A14, AUP1, RPL24, DDX52, ALDH3A2, RCC2, RPN1, EXOSC8, MYOF, ARFGAP2, RECQL, SPECC1L, LCLAT1, BCS1L, SAP18, EXOSC3, MYL6, TMEM165, WDR18, STEAP3, CDC23, MCAM, KAT7, AP2A1, TGOLN2, VPS45, TMOD3, RACGAP1, MPRIP, XRN2, SMPDL3B, NUFIP2, PUF60, PPIA, NPLOC4, CORO2B, TMEM80, PRCC, COL16A1, TOX4, SMARCC1, ACTN4, PRPF4, PINX1, ARPC3, EIF5B, PNO1, UTP11, SRRT, SSR1, MYO3A, DHX8, MSH6, PKP2, URB1, AKAP9, RALY, CSTF2, CAV1, SF3B3, SLC67A2, EXOSC9, RPS3, NUP93, HNRNPAB, ITPRID2, TPR, DNAJB7, NIPBL, CAP1, ZNF598, REXO4, LAMTOR3, INTS9, DAPK3, CSNK1E, SSR3, RPS13, CPSF7, MYO18A, MYO19, FAF2, PIGS, NUP160, RAB1B, CMSS1, NUP155, HNRNPU, DMAC2, ZSCAN25, XPO1, NTM, KIRREL1, ZNF644, SEC62, GNA13, PTDSS1, YIF1B, EMC7, ITGAV, EMD, SRPK2, AGRN, RAN, TSR1, CYP51A1, PPP1R18, ENAH, KERA, HEXIM1, GRSF1, SNAPC1, TXNDC8, UQCRB, CEBPZ, RPS17, SMC4, CKAP4, SLC25A17, AHDC1, TMEM126A, GORASP2, RAB10, SNRPC, TRA2B, ZRANB2, SPEN, SMURF2, MCM5, C1orf35, YME1L1, WDR76, SRP19, ABCF1, MYBBP1A, SRP9, EXOSC4, GCN1, L1CAM, RRP12, RBM19, SLC35F2, YLPM1, RPS24, PSMB2, NUCLEOLIN, UQCC1, PWWP2A, CAVIN1, KMT2A, PSMC3, NOP56, UPF1, VANGL1, H4C1, NDUFA5, RPS6, HNRNPA2B1, INTS10, MAN2A1, ZNF800, RPF1, ERP44, XRCC6, ATAD3B, RAD23B, NUP85, GLG1, SND1, MAGEB2, TAP2, RPP38, SLC25A15, LUC7L2, GOLGA2, EIF3A, ZDHHC5, RPL7A, GTPBP1, NUP50, NDUFA11, UTP14A, RAB5A, ERMP1, HIP1R, CAPZA2, ODF2, ICMT, RPL6, TSPYL1, CSTF3, NUP205, TGM2, SRSF6, EPHA2, TFIP11, EIF4A1, SLC39A9, METAP1, GALNT7, APOOL, NFIB, RNF20, NBN, ATP4B, IMMT, TJP2, RPS5, SLC29A1, NVL, TMEM160, ABT1, TRIM27, SURF4, MAP3K20, TUSC3, ZNF593, PDIA6, NKRF, HACD2, SMC3, ANAPC4, NDUFA7, WDR5, RRP1, NOP14, GZF1, SAP130, ANO10, ZMYM4, NHP2, RP2, ARG1, BRD4, CNN3, RACK1, DPY19L1, C11orf98, QSOX2, USP7, MT-ND5, OR10V1, G6PC3, EXOSC6, GTPBP4, ZNF148, SCAF11, SLC7A1, COX6C, CPNE8, NEDD4L, ARID1B, BCAP31, PBRM1, EIF2S3, SEC61A2, SARNP, EHMT1, POLR2G, SEC61B, TBL3, VAMP3, SF3B2, ZBTB11, DDX49, MED16, OCIAD2, LAMB1, SLC25A11, TRIM25, SRPRA, GEMIN5, PHB1, MSN, VCP, B3GAT1, NAT10, SCFD1, CNN1, ARF6, TPST2, CHERP, NCBP3, RHOG, DCTN1, CHD7, DDX10, RBM14, TLN1, DSP, APOBEC3B, HACD3, REST, NCKAP1, FLNC, PLEKHG3, DYNC1H1, CCNT1, CORO2A, PRC1, LMNA, INTS6, SMARCA2, TBL1XR1, EXOSC1, SLC39A7, NDUFS5, RNASE4, HNRNPF, MYO1C, DDX6, NUP133, DYDC2, RPL23, BOP1, CCNB1, TRMT1L, NPM1, HP1BP3, CBX5, MTA2, CSE1L, SIN3A, TRMT10C, EEF1D, INTS7, PLEKHA5, SRSF2, BRIX1, CD44, DCAF13, PHF2, SLC25A12, BCLAF1, BCAM, SMCHD1, SNU13, UFD1, RPS9, TUBA3E, ZC3H3, RHOA, MOV10, EEF1A2, SERBP1, RNF40, LIG3, SLC25A13, PHC2, SPCS2, COL12A1, CLASP1, RCC1, SEC22B, THY1, RBM4, ANAPC7, PCBP1, CCT2, TMX1, SMC1A, SEC63, GAPDH, KHSRP, NSD3, SMPD4, DDX41, COPB2, ESCO2, ORC5, DDX55, NAPA, ATXN2, CHSY1, UACA, MVP, RPS18, PLEC, PRPF40A, VDAC3, EPS15L1, AKAP8, SERPINH1, COPA, ERCC2, SART1, CCDC47, SGPL1, KIF14, PYDC2, ATP1A1, UBTF, EIF3K, AIMP1, CFL2, TRIP4, RAB21, SRCAP, KRR1, MSH2, VAMP7, SERF2, DST, GAR1, NUMA1, MPG, RPL7L1, EIF4A2, TSLIG3A, HSPA5, EDIL3, POLDIP3, ANGPTL6, ERC2, PRPF31, RRP8, AHNAK, NIP7, EXOC5, SEC11A, EEF1G, KIF22, PRPF19, NOP10, SAMM50, TFRC, TERF2IP, GALNT16, MYO1D, GOSR1, BLM, FLII, DDX18, CRNKL1, ERCC3, DNMT3A, IWS1, YTHDC1, RNF215, NCOA5, RRBP1, PLAUR, AP1G1, ZNF146, YTHDC2, ACTR2, NSD2, SLC12A9, YBX3, AGFG1, COL4A1, CIT, RPSA, ARPC2, SLC38A2, CYCS, ESYT2, EZHIP, MYH10, EIF3I, CCDC9B, GLE1, RBM34, RAI14, VDAC1, RPS14, TIMM17B, EIF3F, RPL35A, CDC73, SSBP4, CBX2, HM13, STAU1, FASTKD4, SRSF9, RSF1, OXA1L, ACTR1A, PPCDC, MCM3, CBX6, S100A9, CTR9, LASP1, HDAC2, LAMC1, RPL13, VRK2, SRP14, CISD2, APEX1, RPL36, RPS3A, ARGLU1, CLTC, CEP131, PNN, SFXN2, LUZP1, EIF4A3, RTL1, RAP2B, COL4A2, RPLP2, H1-1, S100A8, NCAPD3, AFDN, MRE11, PDS5A, FXR1, ANXA6, ZYX, SCAF8, ARID2, CHAMP1, TMTC3, ZC3H4, FANCI, FYTTD1, TIMM17A, PRKDC, PRKACG, CDYL, RPS27L, FMR1, MT-CO3, GNL3, DNASE1, PIK3C2A, PWP2, SIN3B, VAPA, DDX60L, XAB2, ANXA11, NDUFA6, LPCAT3, CHLSN, FBXL6, PSME1, NF1, TM9SF3, NF2, FAM3C, HCFC1, SCAMP3, YWHAG, G3BP2, PDS5B, DHX9, RLF, PALM2AKAP2, PA2G4, STRN4, RPS21, GLYR1, UTP25, MTX2, EIF4B, CCT6A, BANF1, RPS25, NCBP1, SLC61A1, MAP4, USP10, RAB35, TMEM43, USP39, SPIN4, PPP1CC, WDR89, PARP2, PIGK, SMARCE1, RTN4, PRDX2, H3-7, DIMT1, CDS2, NDUFA8, IGF2BP2, HUWE1, MAGED1, RASSF8, COX6B1, AATF, DENR, RFT1, MCM3AP, GXYLT1, PIGT, ALYREF, RPP30, PI4KA, TUBB6, SACM1L, TMED10, STOM, UTP3, CLIC4, PLPP2, NUP188, PUM1, SMU1, ARHGEF2, RGS19, AIMP2, CRISP3, SFT2D2, SYNPO, RAE1, ZNF281, RPS23, DDX5, RTL6, AP1B1, EMG1, MIOS, NSUN5, C19orf53, MCM7, GTF2I, CLTA, GON4L, RPL9, KPNA2, ACTR3, PRPF8, SKIC8, SHPRH, RPS19, ACSL3, IQGAP1, STIP1, PPP1R10, KTN1, SRSF7, IKBIP, TMCO1, CUL4B, PEX11B, PHF14, PNKP, MAGT1, DIS3, CBX8, GNA11, STT3B, NOP9, FSCN1, CANX, VRK1, ITGB1, RBM15, PIP5K1A, NMNAT1, RBM12B, TOMM20, INTS12, GATAD2B, TOMM70, RBM42, CTTN, LIMA1, STX7, NOLC1, PNP, MAD1L1, NONO, JARID2, MTCH2, CHD2, EED, SMARCD1, KIAA2013, RPS7, EDC4, SF3B6, SMARCD2, RMP64, ERGIC1, INTS8, SMARCB1, GOLM2, FRMD6, MGA, NSA2, WBP11, CENPV, EIF3L, SRSF1, TXNDC5, PRP4K, TXLNA, CLPTM1, ZNF638, SLC3A2, LETM1, TOMM40, STX12, RFC1, PABPN1, NUP62, ZNF280C, NCOR2, SMARCA5, RRP1B, RAB11FIP1, KNL1, LARP1, MAML2, DBN1, SNRPA1, ENO1, DDX20, MT-ND4, H1-10, RPL26L1, SNRPB2, NAPG, TMA16, UHRF1, DCD, SLC1A5, ATP2C1, SRPRB, KRI1, PF4, YES1, PSMA6, RPL7, ROCK2, BAZ1B, CCDC86, CCDC50, RALB, GTF2H1, FTSJ3, MYO1B, BUD13, RPS2, TNPO1, EXOSC10, RPL10, CEMIP2, SMARCA4, CENPB, CDC42, UTP4, CYB5A, TAF15, SNRNP200, RAB6A, XPC, RPL35, MBOAT7, PLRG1, CD9, MELK, EIF4G2, RPL37, CIZ1, SMR3B, CSPG4, TWF2, SF3A1, ABCD3, BUB3, RRP15, MB21D2, RIOX2, NPC1, NDUFB9, AP2A2, POLR1G, AXL, HNRNPA3, CCN1, PSIP1, KIAA1671, DLG1, NDUFB4, RFC3, ERH, PICALM, SLC25A5, DHX33, ZFPL1, FN1, PHB2, CDH2, CORO1B, SCCPDH, RUNX1, NOP16, CTNND1, MARK4, RAB5B, RPS8, SRRM2, FHL2, GPX8, HNRNPM, ZNF326, VPS35, H1-2, SDC4, SRSF5, CHCHD3, SMTN, BRD1, RTL8C, DNMT3B, DAD1, COPB1, LRRC8C, JAGN1, GPC4, LAMA2, ERI1, MKI67, CYB5R3, PDGFRB, WDR33, EEF2, PIGO, BAZ2B, ATP6V1A, EZR, SH3BP4, MICALL2, CCNA2, DNMT1, DNAJA1, CD59, LEO1, ANP32B, FKBP8, HMGA1, CFAP20, ABCE1, SEMA3C, PTPRCAP, TOP2A, RBBP6, PDLIM7, DDX42, DDX54, ZFP64, RPL34, TRIP12, SF3B4, SEC61G, ITGA2, RPL30, ZNF207, KDM2A, MCM4, DIDO1, RAB8B, TRPM4, SRSF10, SFXN1, TCP1, MBD1, DNAJC13, RPL19, FLOT1, ZC3HAV1, SMC2, TMUB1, EIF3G, NEFL, PPP1R9B, ZNF787, DNAJC9, ABHD18, HMGA2, RPL27, BCAS2, CDK12, RPL4, MORF4L1, TCERG1, SLC27A4, TAF1C, SKP1, RBM3, CTNNA1, WDR46, AFG2A, FKBP3, GNB4, ERGIC3, HELZ2, DGAT1, COBLL1, RPL11, SCAMP4, UXS1, NOC3L, FIS1, GRK7, ATF6, RNF32, NLE1, ATP13A1, MARK2, CTDSPL2, RPL28, ZNF622, INTS1, LDHA, SLC35B2, HK1, UTP15, PES1, KIF21B, CXCL17, LSG1, RBM22, CALD1, TAGLN2, HSD17B11, PFAS, SCAMP2, ARMC10, COL1A1, NEXN, MYH9, SMC5, DLG5, FUBP1, NUP35, DDOST, RPL36AL, GNAS, FARSB, TLK2, BAZ1A, BSG, SUMO1, POP4, RUVBL2, RPF2, PHC1, ERCC6, LEMD2, HNRNPA0, TKT, CD151, PCBP2, DHCR24, NOP58, TNS1, DNTTIP2, SNRPF, DKC1, CAPZA1, VAPB, SLTM, SAMD1, TM9SF4, RPRD2, LRRC8A, ATAD5, VTI1B, GNAI3, YWHAE, AQR, ERLIN2, SPECC1, XRCC5, RRP7A, FANCD2, PXMP2, ZNF451, EZH2, NR5A1, KIF20A, TIMM50, ADAM20, C18orf21, DTNB, RAB8A, SNRNP40, MRC2, HSP90B1, NUP98, XRCC1, RBM25, RSL1D1, CORO1C, HCCS, SPIN1, RANGAP1, SLC25A4, SOAT1, FZD5, TMEM115, MUL1, TMED5, RAB14, DHX57, USP36, HMGN4, RBM12, CEPT1, FNDC3B, HMGN2, IVNS1ABP, AGO2, TASOR2, MDC1, ZNF462, PHIP, TUBB, EPHX1, ATP2A2, NAA40, PHLDB2, ADNP2, PDIA3, P4HB, CXADR, PCM1, CCT4, TMEM231, SAFB2, TPX2, AFG3L2, PCNA, INTS3, ERBIN, DNAJC11, PSMD13, PLP2, SUPT5H, CPSF2, RAB2A, ORC3, NHERF2, CMAS, CCNK, ACTL6A, RPL12, BRPF3, SRRM1, UBAP2, RHOT2, TMED2, MYADM, CSRP1, PSMD2, MGST2, CPSF6, CDC50A, GNAI2, SCYL2, SUPT16H, RBBP4, TMEM131, SLC30A7, DOCK7, ARVCF
Column: LSA-2023-02111_TableS1.xlsx-FAM111A_IP_-_Chromatin-Gene_names

Genes (1633): SLC3A2, TOE1, FASN, TSR1, SLC39A7, CTTN, CMAS, CSRP1, RBM39, STT3A, LBR, PXMP2, RMP64, C18orf21, ZNF622, SRSF3, RRP12, NME2, FLOT1, ABI1, CCT4, WDR43, TUBB, DAG1, STEAP3, PPP1R12A, DDRGK1, ZNF207, SAFB, XPO1, SLC35B2, PRPF19, PRKAB1, SRRM1, RPS29, CXCL17, CGGBP1, INCENP, DBN1, TCERG1, KIRREL1, UTP14A, TMEM43, COPA, TPM4, TEX101, GNG10, DST, SFXN2, MTCH2, VAMP7, CEP131, WDR5, DDX49, PLP2, NOL6, USP6NL, MAP1B, ATP11B, CISD2, KIAA2013, ZNF326, CHERP, CSNK1E, INTS1, AHCTF1, ITCH, EIF5B, CADM1, RPL10, ACLY, DDOST, SLC12A7, NOP56, CADM3, TMEM209, ITGA2, EIF3E, SF3A1, RAB11FIP1, NCOA5, DDX39B, PARD3, TIMM17B, WDR75, YWHAZ, AXL, FUBP3, SLC67A2, DNTTIP2, EIF3H, VARS1, STXBP2, KPNB1, EXOSC4, SLC30A1, PNO1, CAPZA2, RPS23, SEC63, RSL1D1, WFS1, DUSP5, RPL14, GNG12, MYH10, CLINT1, JUP, PDLIM2, RANGAP1, NMNAT1, XRCC5, ATP6V1A, CDH13, MSH6, SLC25A15, ACSL3, NOM1, ANKRD17, MYO6, POR, GHITM, SRP72, MTA2, DIMT1, SKIC8, TUBA1C, PCMT1, PPIA, SLC35F2, RPS27A, DNAJA2, AP2M1, PSMC1, ITGA5, FYTTD1, PAWR, SORBS2, PSMD2, LGALS1, H1-1, DOCK7, AFG3L2, PRKRA, SRP19, MYEF2, NEGR1, DCTN1, TBL3, DDX54, NDUFB10, RCN2, MYL6, YWHAH, P4HA2, MAGEH1, RPS5, NUP58, DDX51, XRCC6, GNL3, CPSF7, FSCN1, CMTM6, LUC7L2, LASP1, HEG1, MACROH2A2, ATP1B3, TMEM97, HNRNPDL, RBM15, TRA2B, AGRN, RAE1, WDR74, SRC, RTL6, NUP107, CTNNA1, WDR89, ARMC10, STRAP, PRPF6, PRPF3, TM9SF3, NONO, AIG1, RPF1, ATP4B, HDAC1, CTNNB1, LSM14B, FADS2, ARHGEF40, ACTN1, GNAO1, TOMM22, DDX52, NHERF2, SMPD4, OXA1L, DDX10, LMAN1, VASP, SEMA7A, PDIA6, PABPN1, MYO5A, MPRIP, TMEM165, SMC1A, ARL6IP6, RBBP4, FBLL1, RAB6A, AIF1L, SLC43A3, NDUFA5, RPL21, SLC20A2, RALB, LIMA1, RTKN2, XRN2, METAP1, NSD3, ZC3HAV1, WDR12, TFRC, RPL10A, PARK7, ABCC4, BMP2K, ALDH18A1, MAVS, CAV1, BUD13, PTPRG, CAP1, XRCC1, PIEZO1, CCDC124, QPCTL, KLK13, GPAA1, SF3A3, FUS, EIF2S1, PPP1R9B, UTP4, PURB, ARMCX2, AFAP1, NDUFA8, LZTS3, SYNCRIP, USP7, LETM1, PLSCR1, SENP1, WBP11, COL1A1, LAMTOR3, APOOL, YWHAB, LAS1L, IGHMBP2, TCIRG1, ANLN, RTN4, ILF2, RHOF, DSP, POLR1G, MARK2, TSPYL5, TWF1, KCNN4, SCFD1, ZNF512, GDI2, ATAD5, EMC3, FANCI, DYSF, CCT6A, MYH9, ZNF185, SEC61B, NTM, SNRPD2, MAGEB2, CLPTM1, SAFB2, TRIM26, PHF14, TMEM160, HSD17B10, MYO1D, DAPK3, GSTP1, DAB2, HS2ST1, PDCD4, ACTN4, TIMM17A, CUL4B, RPL37A, GIPC1, ITGB1, TPRN, RPL35, RBM17, RPL22L1, UTP18, RAB14, EFTUD2, TPST2, SRRM2, SURF4, PPP1R18, CDC5L, FXR2, SSR4, MT-CO2, NDUFB7, PKM, PREB, CCT2, DPM1, CSRP2, COIL, NOP16, DDX28, PICALM, CHD1, SEH1L, BCAM, FAM171A1, CCT8, ALCAM, SRSF10, DDX17, TOP2B, RP2, ATP9A, SRPK2, ARF6, H1-0, PPIB, CAD, GNB1, CADM4, COTL1, C19orf53, CYB5R1, EPS8, LMF2, RAI14, MYO1C, SHROOM3, PALM, SF1, CPM, RHOB, ARPC1A, RPS8, NDUFA12, YTHDC1, OR10V1, COL12A1, HNRNPF, EIF4A1, SEC61A1, LEMD3, EXOSC8, NIP7, MOV10, CLIC1, RIPOR1, RPL7, AFDN, NUSAP1, DAGLB, STXBP3, ZW10, GLG1, MCAM, SFT2D2, OLA1, KPNA2, KPNA3, ADD3, GAPDH, POLR2B, SRSF7, STARD3NL, TFIP11, GTPBP4, CBX3, YBX1, RPL6, SEC11A, AP1G1, PUM3, HNRNPD, CANX, CHTOP, GPC6, MT-CO3, SRP14, SLC25A22, STOM, DHCR7, AHNAK, SUB1, VANGL1, RCC1, RPL34, RPS16, MAP7D1, AP2B1, RPS27, PSMD13, IMP3, EED, RBM19, FAU, SARAF, FAM111B, PSAT1, KTN1, EIF3A, KIDINS220, ATP2A2, RPN1, NRM, ARID2, GOLGA7, NUMA1, ANXA5, TRIM56, SGPL1, CSPG4, SURF6, LRRC8E, YLPM1, TMBIM1, HJURP, TCP1, RPL4, NOL7, MARCKSL1, LAMTOR1, WDR36, PDIA3, SNRPB2, SRSF1, ITGAV, BCLAF1, NSA2, ANP32B, BOD1L1, PDLIM5, EMG1, MCM7, PRPF4, TIMM50, SNRNP40, RPLP2, STRN4, EXOSC7, PIGT, ALDH3A2, DPY19L1, CCNY, KRI1, JAGN1, MATR3, PVR, NOL11, ATP6V0D1, DCTN2, LYN, MTFP1, LPCAT3, TMEM33, G3BP1, MDGA1, RPL28, NDUFS5, MAK16, UTP6, PRPF8, GALNT7, SFN, EZHIP, SCD5, ARHGEF17, RHOA, NOL9, TMED2, NOL12, SPOUT1, DDX1, TOP1, TP53I11, SLC25A11, DHCR24, LAMB1, KRR1, ARPC2, NVL, DAD1, RPL30, UTP15, BAZ1B, TIMM22, MICAL2, SNRPA1, TAGLN2, CNNM3, CTNND1, EHBP1, YTHDC2, SERF2, IQGAP3, NCSTN, PRKAR2A, MTX2, SLC25A4, ABI2, MB21D2, RPL24, KLHL7, ARHGEF11, PTGFRN, ASPH, SUGP2, ARHGAP10, TRIM28, NUP155, PNN, CAND1, PPP1CB, HM13, SMARCA5, IFT122, SDC1, RIOX1, MICALL2, HSPA1L, PEX11B, FN1, HACD2, ANXA1, RASA3, NUP37, FKBP8, KDM2A, NUCLEOLIN, RPF2, CAVIN1, KPNA4, MSN, POLR1B, GTF3A, NDUFB4, EFR3A, SRPRB, DCTN4, MYH14, TPI1, SEC13, GNL3L, DDX5, SPTY2D1, RTL8C, NUP43, FOLR1, HSPH1, SNTB2, PARP1, TMOD3, CXADR, CD44, MYADM, NIFK, STRBP, MAPRE1, TNRC6B, RPL12, GNAS, NEDD8, ADAR, SNRNP200, SRPK1, NUP205, RRP8, EEF1G, DDX6, CENPF, EXOSC5, IRF2BPL, CALD1, DLG1, EIF2S3, ANO6, PIP5K1A, TALDO1, DKC1, PLD1, UTP3, FMNL1, SPCS2, PRKAG1, SMC4, SRSF9, HNRNPM, IMMT, ARHGEF2, AFAP1L1, CCT3, SLC29A1, NKRF, ADPGK, SMPDL3B, PGRMC1, SART1, NFIC, HSPA5, USP10, LZTR1, GAR1, SUN2, YTHDF2, ESYT1, DHX9, SOAT1, GPATCH4, RPL7A, CAPRIN1, ISG20L2, HIP1, PRRC2A, NCKAP1, PDLIM7, HACD3, CKAP5, PTK7, EIF4G2, GTF3C1, HK1, NMT1, RCC2, ATP2C1, L1CAM, VDAC3, RACK1, MTCH1, RRAS, NAPA, DDX23, GNAI1, RGS19, AGO2, POLR1C, ITGA3, TIMM29, RAB5C, ABCB1, RPL23, RRS1, ABCC1, PI4KA, FAM120A, RPS7, SRP54, DHX57, RBM25, TUBB3, DDB1, GTPBP1, CDC50A, SRSF6, LTV1, PFAS, PWP1, SMARCC1, BMS1, ZDHHC5, DDX47, LAPTM5, MISP, CTBP2, CCDC102A, RAP2B, PAICS, ATP1A1, CAV2, XPR1, YIF1B, UPF1, RPL11, DDX50, FUBP1, NEDD4L, NUDT21, ATP6V1H, SF3B1, TRAM1, HNRNPC, SYNGR2, GPRC5A, EEF1A2, CTPS1, CYFIP1, RPL5, HUWE1, NOP58, MCM3AP, CROCC, PSMC5, ADAM17, NAT10, LAT2, KCTD10, WDR46, OCLN, RPS12, ADD1, MTREX, MPDU1, DNAJC11, STX7, RNF32, EWSR1, UQCRQ, ATP11A, ATP6AP1, BAG2, EMC7, MAML2, CEP128, EPS15, AUP1, U2SURP, HCFC1, RPS9, GNAI2, ACTBL2, RPLP1, PHLDB2, BCAP31, ARHGAP21, SCAF11, MLEC, CCDC47, PSMD3, PSMA5, SSR3, U2AF1, PDS5B, SHROOM2, ACTR1A, GOLGB1, RAB5A, PKP4, IGLON5, LDHA, RPL9, SMARCA1, PDGFRB, EXOSC2, TBC1D24, PLEKHG3, NHP2, CMSS1, ROCK2, NCBP1, TXNDC8, NUP62, CYP3A43, SF3B3, RPL27A, SLCO2A1, SPECC1, CEBPZ, UBTF, RAB13, VIM, VAPB, CPSF6, KARS1, SLC7A1, SCEL, RPS3, RHOT2, PWP2, SLC25A40, CDC42BPA, TNS1, PSPC1, PPP2R1A, RANBP1, NUP35, NF2, RPS3A, BAIAP2L1, TAF15, RALY, CDC42, BAIAP2, GLYR1, PRKDC, RECQL4, LARP4, KNL1, IKBIP, TMEM231, SEC62, POP1, SKIC3, NPM1, SNRPC, NOA1, NUP133, CCNYL1, FAM111A, MYO5B, RPL22, CLASP1, CLTB, PHF3, GRK7, RPS2, ACTR2, RPL31, RASGRP4, ZCCHC3, ESYT2, AP2S1, H2AC21, OSBPL3, CAPZA1, RASSF8, PLAUR, SMARCA4, EPHA2, PALLD, RAB23, RFC4, SMARCE1, RRP9, NES, NOL10, NOLC1, MYBBP1A, CERS6, RANBP2, G3BP2, CLCC1, TENM3, TEX10, FIS1, SNU13, SPECC1L, EP400, FLNC, NAP1L1, INF2, RPL36, FRMD6, GNG5, ARPC5L, SUPT6H, ERGIC3, PRP4K, PBRM1, ZNF22, RAB8B, KNOP1, RACGAP1, DCAF13, GNB4, RUVBL1, STX12, HSP90AB1, PLXNB2, SRP9, ILF3, ERC1, EIF4A3, MDN1, LIMCH1, RSPO4, HSP90B1, HNRNPA0, POLR1A, BANF1, GON4L, SUPT16H, HNRNPUL1, LMAN2, IMPDH2, SLC25A32, PEX14, BRIX1, ATP1B1, COBLL1, LGALS3BP, USP39, ZFP2, URB1, VAPA, SMARCB1, PODXL, SMU1, UNC45A, PUM1, SFXN1, CRISP3, KIF23, NOP2, SCD, EPN2, SLTM, NUP54, DAAM1, PHGDH, STX4, CHLSN, PPP1R9A, RPS17, VDAC2, TRIM27, IGF2R, PTPRK, MYO3A, CDH2, DDX21, DHX29, SIPA1, RPL3, CD9, TMEM41A, EEF1D, TLN1, SLC25A12, PSMD1, P4HB, ACTL6A, SON, WDR18, NCAM1, NOL8, XAB2, SERPINH1, H4C1, GEMIN4, NOC4L, LSR, PTPRCAP, MIMS1, SNW1, NUP188, CYB5R3, BEND7, TPR, DCD, RFC5, RPL38, TJP2, CCT5, NLE1, MGA, CDK9, RAP1A, RBM10, MAP4, H2AX, TRA2A, G6PC3, BOP1, RPS20, GPC4, MEPCE, EEPD1, APOBEC3B, AP2A1, RFC2, NSD2, SCARB2, SRRT, POLR1E, HSPA8, SMARCC2, MTDH, LGALS3, NASP, PALM2AKAP2, MKI67, ATP2B1, SMTN, NOP53, PSMB1, FBXO17, TUSC3, EIF3D, LEMD2, BRD1, NUP88, FRG1, CSNK1A1, LAMB3, SSR1, RPS27L, ZCCHC7, TMEM50A, ADAM20, DHX37, RMND1, VDAC1, C11orf98, PRC1, FHL2, SYNPO, EFHD2, FXR1, ATAD2, PHB2, RPS13, NOP10, EMC8, SCRIB, NEXN, SUN1, ZFR, AFG2A, MCM3, SLC39A14, UQCR10, UFL1, ZFPL1, RRP1, SLC12A4, PRRC2C, UTP25, PPHLN1, HSP90AA1, SLC5A6, MELTF, SRP68, CORO1B, AATF, RPL26, STUB1, SF3A2, MYO1B, PUF60, EIF4E, SRBD1, SRPRA, SLC7A5, TMEM214, UBAP2L, HNRNPA3, RPS19BP1, EXOSC9, TMEM237, KIAA1217, SUPT5H, P4HA1, SEC22B, SLC20A1, ATP2B4, LRRFIP2, NDUFA7, PRKAA1, FMR1, LARP1, TMEM63B, TUBA3E, CD109, CACNA2D1, CNOT1, SMC2, NGDN, PKP2, LRRC8A, RFC1, CHAMP1, NSF, IFI16, TRIP12, WWP2, PLPP3, AHCY, AQR, RPS11, TMX2, GNAI3, PLOD3, RAB5B, TMED5, CHD4, TOR1AIP2, CENPV, ARGLU1, TRMT1L, ARVCF, DERL1, GPR39, ARPC1B, RRBP1, RBM14, NOC3L, ERG28, SLC25A13, RBM22, RPN2, GPC1, GLIPR2, MDC1, HDAC2, CIT, SPCS3, YTHDF3, CKAP4, RAB21, PYDC2, PSMA6, DHX33, GLE1, SPATS2, RFC3, GCN1, SEC16A, PHF8, N4BP1, ERGIC1, TGM2, SNRPD3, MPHOSPH10, SPATA46, GAS2L1, DNAJC13, RSL24D1, HELZ2, GTF2I, PCNA, TASOR, VPS45, CSE1L, PAK1IP1, TWF2, LLPH, MRTO4, PSIP1, CLN6, RNASE4, EEF2, RPL19, TSLIG3A, PLRG1, SLC5A3, SLC25A6, SWI5, CHCHD6, KEAP1, TKT, HGS, AGFG1, CPSF1, BYSL, HMGN1, RPP30, MOGS, HP1BP3, EIF3K, CD47, TMEM109, SLC39A9, DCUN1D3, PEAK1, TMED9, FNDC3B, MPZL1, PLS1, ERVW-1, LAMA2, LRRC59, DYNC1H1, EIF3F, LIN7C, RPL36AL, DEK, ALDOA, SNRPD1, RBM8A, MICAL3, PCBP1, CNNM4, PPP3CA, SNAP29, KPNA1, THY1, SHPRH, TBL2, PRDX2, MOXD1, CLDND1, PCBP2, GNB2, SCAMP2, NUP50, SNRNP70, NDRG2, TMED4, PFN1, UQCRB, EIF4A2, STAU1, MCM5, SIN3A, ATG9A, UTRN, CCT7, PIGS, PSD3, CHCHD3, EIF3L, RSPRY1, EMC2, ERLIN1, DNAJA1, NOC2L, RPS15, HMGA1, KMT2C, COX6C, NOP14, NUP93, RCL1, GALNT2, RNPS1, YWHAE, SNRPE, PHB1, MYO18B, NIPBL, ITGB5, RTCB, RFLNB, VEZF1, NUP98, HNRNPH1, RSBN1, PPP1CA, RSPH14, TXNIP, PGK1, RAB32, ABCD3, KIF18B, PIK3C2A, CNOT12, REXO4, RPL8, SLC25A5, IQGAP1, FLII, KIF5B, SAP18, RAP1B, UTP11, GLIPR1, SCAMP4, TRPM4, NPM3, DSG2, EIF3M, HSPB1, WASF2, ABCF1, FTSJ3, CD151, RSBN1L, RAB18, DDX55, CBX5, PSMC6, MYOF, RALA, M6PR, RRP15, TCOF1, ACTR3, TMCO1, THAP11, UTP23, SDAD1, NUP214, SLC1A5, CCDC59, CNN3, TSG101, NUP160, CAPN5, SKIC2, CD81, UBA1, PRPF40A, EXOSC6, RPL26L1, DRG1, URB2, RP9, RAB8A, TMA16, RBM42, VAMP3, CNN1, CDC40, RFT1, LSG1, CSDE1, ARPC5, EXOSC10, RAN, EIF3G, RPL37, IMP4, USP54, PIGK, ELAVL1, YME1L1, EIF6, HNRNPR, PROCR, LAMP1, TMTC3, KIAA1671, EIF2S2, TIMM21, ENO1, EIF3I, RDH11, HNRNPAB, MAGT1, QSER1, MICA, EEF1B2, UBAP2, NDC1, SQSTM1, HNRNPA2B1, LMNA, PRR11, EPB41L5, PLEKHA5, ZC3H14, LARP7, CFL2, SLC16A1, ABCF2, EMC4, NUP153, RPL35A, LANCL1, STXBP6, YBX3, EXT2, TM9SF2, ENAH, MIDEAS, AP2A2, RAB2A, DDX18, IVNS1ABP, EPRS1, CGN, PACSIN3, FMNL3, PGAM1, SRSF2, ITPRID2, NECTIN2, RBM27, PTPN14, STX8, SMC3, LZTS2, RAB35, RPL32, CLTC, RPS21, STAU2, SLC35F6, DHX30, DHX15, STT3B, GNA13, TOMM40, SCAMP3, CLTA, EMD, GTPBP10, SLC1A4, TOMM70, CD59, MEAK7, EZR, PPP2R2A, UACA, ATXN2, HSPA4, ATP13A3, TRIM25, ANKIB1, RPL7L1, GANAB, ARFGAP2, BUB3, EMC1, CAPZB, SND1, PRKACG, RPS14, CYB5B, CYB5A, CCDC51, EXOSC1, RIC8A, GLMP, SEC61G, CRYAB, DLG5, RBM34, MBOAT7, DNASE1, TCF20, YWHAQ, RAB1A, ERBIN, RPL29, NDUFA13, ITGB4, ESF1, SNAP23, VTI1B, RPA1, ZMPSTE24, PLS3, HSD17B11, SF3B2, HIP1R, SRSF5, ATAD1, ERLIN2, PTPN1, SSRP1, DDX27, HNRNPU, U2AF2, POLR2A, ABCE1, EDIL3, SLC25A24, RPS19, SERBP1, COPB1, CORO2A, DTNB, PA2G4, PRNP, LDHB, PLET1, RPSA, MGST3, PPCDC, DDX20, CORO2B, YES1, UTP20, RPL27, RPS15A, PLPP2, VRK2, HNRNPH3, GNL2, RPS25, CCAR2, RRAS2, POLDIP3, TMX1, SLC38A2, DDX24, VCP, VPS52, TMEM201, AAAS, EIF3B, YWHAG, MVP, TMED10, CBX6, RPL13, NUP85, CAVIN2, LRRFIP1, DGAT1, BSG, APMAP, TM9SF4, SAMM50, PES1, RPS24, ADNP2, HSD17B4, SLC7A6, HNRNPL, ITGA6, WDR3, IGF2BP2, KERA, RPL23A, GRWD1, LYAR, AFG2B, FLOT2, NHSL3, CORO1C, RAB7A, RPS6, RRP7A, NUMB, HNRNPK, YTHDF1, CYFIP2, ELFN1, PRDX1, MYO19, USP36, DMAC2, AURKB, ZNF638, MAOA, TAL2, CTCF, CEMIP2, CCDC9B, LUZP1, DNAJC9, FLNA, GPX8, MYO18A, HMGN2, RAB1B, GOLGA2, TUBB6, MACROH2A1, TOMM20, TMEM205, ALYREF, LMTK2, RRP1B, TBC1D10B, FAF2, RNF213, MCM6, TFG, COBL, DNASE1L1, PGRMC2, CCDC86, KIFC1, HEATR1, SFXN3, RBM28, RAB10, TOP2A, C8orf33, RPS18, GNA11, PHIP, H1-2, PPP1CC, RUVBL2, SDC4, GIGYF2, SCARF2, RMDN3, SLC25A10, PINX1, PALS1, RBM4, PPP1R13L, LMNB2, ARPC3, OCIAD2, PLEC, TECR, SIPA1L1, NBN, AHNAK2, FLNB, CCDC137, THRAP3, APEX1, H1-10, CALR, RPS28, S100A10, WDR1, MPP7, HSPG2, RHOG, RPL15, TNPO1, SVIL, PCM1, NCS1, DDX31, SUMO1, CHMP6, MAGED1, POP4, SRGAP2, TMEM65, ZNF281, SH3BP4
Column: LSA-2023-02111_TableS1.xlsx-FAM111A_IP_-_WCE-Gene_names

Paper: PMC10551639 (part 1 of 2)
